Paper: PMC12699269
Gene lists read by software from the paper's tables and supplementary files (Rummagene). Names were converted to human gene symbols, whatever the organism studied; row order is not kept.

Column: fphar-16-1659870.nxml-TABLE_1-Gene
Genes (5): THBS1, STAT3, COL5A1, COL6A1, COL6A2

Column: Supplementaryfile1.docx-0-antibody
Genes (7): PDGFA, STAT3, JAK2, COL6A2, COL6A1, COL5A1, THBS1
